Paper: PMC12535824
Source: Rummagene, which extracts columns of genes from supplementary tables. Genes are given as human symbols even where the study used another organism, and not in the table's order.

Column: mmc6.pdf-0-Genes
Genes (36): COL16A1, ABI3BP, CCN5, ADIPOQ, COL7A1, COL4A5, ACAN, COL8A1, COL21A1, COL6A1, AGRN, COL1A2, COL4A3, COL18A1, COL4A4, COL3A1, COL1A1, COL12A1, COL4A1, ASPN, BMPER, CILP, CCN1, AEBP1, COL6A2, COL6A3, COL15A1, BGN, COL5A1, COL6A5, COL5A3, COL4A2, COL5A2, COL2A1, COL14A1, COL6A6

Column: mmc6.pdf-1-CRELD1
Genes (37): FMOD, EMILIN1, HSPG2, IGFBP7, IGFBP2, FGL2, IGFALS, FGG, IGFBP4, FBLN2, EPYC, FN1, EMILIN2, CRISPLD2, ELN, LAMA2, DCN, HMCN1, FBLN1, GAS6, FBLN5, EDIL3, FGA, LAMA4, DPT, DMBT1, EFEMP2, FBN2, CRELD2, LAMA3, CTHRC1, HAPLN1, ECM1, FBN1, FGB, LAMA5, EFEMP1

Column: mmc6.pdf-2-LAMB1
Genes (40): MFAP4, MFGE8, LAMB2, NID2, PRG3, NPNT, LTBP2, SLIT3, MXRA5, LRG1, MFAP2, PXDN, LTBP1, MMRN1, PRG2, MFAP1, SBSPON, LUM, MGP, NTN4, POSTN, PRG4, LAMC1, MMRN2, PODN, NID1, MATN2, LAMB3, PCOLCE, LAMC3, PRELP, LTBP4, NDNF, MATN1, PCOLCE2, OGN, MFAP5, LAMC2, SLIT2, PAPLN

Column: mmc6.pdf-3-SPARC
Genes (21): SPON1, TINAGL1, THBS2, SRPX, SVEP1, TNC, VWA5A, SRPX2, VCAN, THBS4, VWA1, TNXB, SPON2, TNR, THBS1, TGFBI, VTN, TSKU, SPARCL1, THSD4, VWF

Column: mmc6.pdf-4-Genes
Genes (29): ANXA7, C17orf58, ANXA5, AGT, ADAM17, ANXA1, CCL18, ADAMTS4, BMP5, ADAM9, ANXA11, C1QB, BMP1, ANXA4, C1QC, A2M, ANXA3, ANXA6, AMBP, ADAM10, ANGPTL2, ADAM15, ADAMTSL4, ADAMTS2, ADAM12, ANGPTL4, C1QA, C1QTNF5, ANXA2

Column: mmc6.pdf-5-CCL20
Genes (40): F13A1, FCN3, CTSD, CTSA, COLEC12, ELANE, CPN2, EBI3, CLEC2B, CTSC, F10, GDF15, CTSL, CLEC14A, CTSE, CRLF3, FAM20B, CLEC11A, F12, CSTB, CST3, CTSZ, CTSS, CSPG4, F9, F7, FSTL3, FREM2, CLC, CTSH, FGF2, CD109, FCN1, EGFL7, CTSB, F2, CD209, FAM20C, CTSG, FSTL1

Column: mmc6.pdf-6-GPC1
Genes (40): HRG, ITIH5, LGALS9, GPC6, HTRA3, IL18, ITIH1, LOX, HCFC1, MEGF9, MMP2, ITIH2, LGALS8, LOXL1, LMAN1, MMP1, P3H1, MMP8, IL1RN, MUC5AC, HTRA1, LGALS7, KNG1, IL16, MUC1, MDK, MMP19, MMP9, MASP2, GPC4, KITLG, ITIH3, LGALS3, MUC5B, LGALS1, ITIH4, MMP23B, HPX, HABP2, MMP14

Column: mmc6.pdf-7-P3H2
Genes (37): PLXNA2, PLXNB2, S100P, P4HTM, REG3A, S100A8, PLAU, S100A12, S100A11, S100A14, PIK3IP1, PZP, S100A13, S100A1, SDC4, PLXND1, PLXDC2, PLG, P3H3, SDC1, PLOD1, SDC2, S100A4, S100A9, S100A10, PLXNA1, PLOD3, P4HA2, P4HA1, S100A16, REG1A, PLOD2, SEMA3B, S100A6, PPBP, PLXNC1, PCSK5

Column: mmc6.pdf-8-SEMA4A
Genes (37): SERPINA3, SLPI, SERPINB10, SERPINE1, SERPIND1, SFTPB, SFTPC, SEMA4B, SERPINB9, SERPINB1, TNFSF10, SFRP4, SERPING1, SERPINB3, TCHH, SERPINB8, SERPINB6, SERPINA4, TGM2, SERPINA10, SEMA6B, SFTPA1, SERPINA1, SERPINE2, TNFSF12, SERPINF1, SERPINH1, VEGFB, TIMP2, SFTPD, ST14, TGFB1, SERPINF2, TIMP1, SERPINA5, WIF1, SERPINC1
